Paper: PMC4333765
Gene lists read by software from the paper's tables and supplementary files (Rummagene). Names were converted to human gene symbols, whatever the organism studied; row order is not kept.

Column: pone.0116853.s004.xlsx-miRNAs_up_Targets_down_csv-Unnamed_2
Caption: muscle biopsies were predicted to target 632 genes, involved in a variety of functions (**S2 Table**)  List of the 632 predicted targets for the exclusive FSHD microRNAs (xls).(XLSX)  Click here for additional data file
Genes (621): RGS5, SRSF1, RGPD6, PICALM, PPP2R2B, LMBRD2, ESRRA, FOXP1, SLMAP, SSX5, PTPRJ, MLLT3, AKIRIN2, CCND1, WAC, PGGT1B, MAP7D1, IST1, E2F1, UBR1, RBM26, CA7, PABPC1L2A, PABPC1L2B, ATXN7L3, CBLN4, RALGPS2, ACSL4, ATP2B1, PPP1R16B, CLIP3, NFIB, PABPC5, NAV3, DAZ2, TBL1XR1, SFI1, TMEM87B, ZNF410, TCAP, RUNDC3B, HSPA1A, PACS1, KCNA4, KIAA1217, MAGED4B, EGLN3, CCDC178, NOTCH2, PPP1R10, DCBLD2, CACNA1E, MAEA, SEMA4F, FNDC8, XPO5, SAR1A, DYNC1LI1, SUSD1, RREB1, ZNF551, CSF1R, FOXN3, TRIM6-TRIM34, API5, FYTTD1, POGZ, UBE2V1, PCK1, MEX3C, PNOC, NAA50, SPAG9, ATMIN, MORF4L1, TMEM35A, ATG9A, EIF4A2, COPB1, BCL9, PEA15, ZFAND5, DPYSL4, SGPP1, DPP3, KAT2B, NXF2, ASB1, CHST12, GIMAP2, PLAG1, VEGFD, GPRASP2, PCDHA9, AP1S1, ACVR1, AGO4, F8A1, PCTP, AFTPH, SOX2, BOLL, IGSF1, AFF2, GCG, TNMD, TRIM41, SELENOI, TRIM34, FOSL1, DERL2, TMEM183A, MET, VGLL1, NKRF, MBD6, PPM1B, RIC8B, ZFYVE16, GPM6A, COPS2, TRA2B, PSIP1, AREG, DDX17, XBP1, RALGPS1, PDGFRA, NME7, CREBBP, MINDY3, VDAC2, SNAP23, TPD52, TRIB2, CTDSPL2, KLHL1, APP, DICER1, SNAP25, SCHIP1, HOXB5, PAFAH1B1, GPR85, RWDD2A, FRK, VAMP2, DLL1, PPP1R1B, CHP1, AXL, NAV1, TGIF2, SIPA1, DAG1, MRPL27, TCAF1, UHRF2, HCN3, SLC4A7, AKAP6, FUT4, JAK2, PAIP2, RIPK2, NKAPD1, UBP1, GPAM, PIP4P2, ABTB3, GIGYF2, DPP10, ZCCHC17, PLEKHG6, SOX21, SDHC, RAP2A, MPZL1, EPHA4, CACNB3, GRIA3, COPS7B, BRWD1, EPS8, GNAO1, LMO4, GLCE, CORO1C, MTM1, NOTCH1, UGT1A7, NF2, PTPRM, CASQ1, IGSF5, IRX2, JAG1, FCGR1A, PARP8, ABHD2, EME1, RAB43, ABCC8, FUBP1, MGST3, DAZ3, ID1, SCN1A, ESR1, CCZ1, TPD52L3, APH1A, FHL3, AKAP1, RCAN1, COL6A3, INA, RND3, ELF1, LOXL3, AIMP1, SYT1, UGT1A6, CHEK1, CR2, USP31, XRCC4, DAZ1, B4GALT2, JMJD1C, HIVEP2, MTDH, CTH, PCYT1B, JAKMIP1, CACNB2, ARMC1, BCOR, ADGRG2, FLOT2, MAN1A2, CLUL1, ITM2C, ELMOD1, VCL, FERMT2, PCDHA7, GPX8, NR4A2, ZDHHC17, INSIG2, UGT1A9, PNRC1, FGFR1, EXT2, ZMYM4, PLCB2, UGT1A8, REV1, CRISPLD1, MAN1B1, PTPN4, EPC2, BMP10, USP15, ZNF335, TUBA1A, PALM2AKAP2, HELZ, LMBR1L, PURB, SNX15, ARSJ, IKZF2, ANKHD1, LRP8, ACBD3, MGAT4A, TBX5, ZNF207, CSNK1G3, SEMA4C, BLZF1, NECTIN1, MAP1A, SATB2, PKIA, IQCJ-SCHIP1, ZNF644, TAC1, DYNC2LI1, BCL11B, EIF4E, RGPD5, NAE1, CNTNAP1, GTPBP8, GALNT7, SLC35A3, MIDEAS, TEAD1, EGR1, TSN, GPHN, FBXO10, HSPA1B, RGS17, TRAPPC8, GRM7, TVP23B, MIER3, SVOP, FRMPD2, DLX1, CADM3, LEF1, KIR2DL5A, CPEB2, PRDM8, MAP3K7, UGT1A4, PEDS1-UBE2V1, TRIP12, TMEM245, HIPK1, RLF, ZFHX4, XYLT1, CAPZA1, HNRNPR, BCHE, CCNE2, SLC30A3, WDFY3, DIRAS2, AKNAD1, GLDC, SERF1B, AP2M1, CCPG1, CNTN2, DLX5, BMPR2, STON1, TAF15, ZNF281, DAAM1, TAF5, TOB2, AMER1, GAS1, DHX16, TMEFF1, KIR2DL2, EWSR1, CALCR, TRIM3, E2F5, CHI3L1, NEUROD2, MARK1, CMPK1, CEP170, DIPK2A, PDGFD, EML5, TP53TG3B, HEMGN, KCTD6, ARMCX6, GNL1, MTFMT, FAM76A, FOXG1, ZDHHC15, DAZ4, ILDR2, UGT1A1, NRN1, GSPT1, ALDH18A1, CAMSAP1, DMWD, KCNJ14, RAB5B, ACTR1A, OSGIN2, PRTFDC1, CELF3, JADE2, VAT1, TP53TG3, FUNDC1, UBE2D3, NXF2B, EVI5L, FGD6, PIGC, CTNND2, GMFB, LMTK3, TARDBP, NUMBL, EI24, NOVA1, PCDH11Y, SH3KBP1, RIMS3, RBM12, CATSPERE, ANK3, PIP5K1A, PPP1R14D, BCL2, CASP2, ARF4, CNTNAP2, TTK, ID2, CLDN11, SERF1A, TSBP1, UGT1A10, FOXJ2, PPP1R11, NSD1, F8A2, DCX, SOX4, HIVEP1, MEF2C, NRXN2, PTPN20, UGT1A5, MS4A4A, MAML1, ANKHD1-EIF4EBP3, MBNL2, LACTB2, RNF103, NDST1, HTRA2, CHD3, TFEB, PIF1, MAGED4, PPP2R5A, OTUD4, LDHB, F8A3, BNC2, GTF2H1, WIPI1, UGT1A3, PTPN12, RTF1, SHKBP1, ARID4B, RAB27A, PPP2R3A, ZNF536, SCLT1, STXBP3, PCMT1, DIXDC1, LPP, STEAP4, TMEM109, ARHGAP36, FBXO30, FAM167A, SLITRK4, HNRNPK, TMEM255A, SPOCK1, PGAP1, HNRNPAB, SIN3A, PKP4, SATB1, WASF1, ZDHHC23, KRT5, TMCC3, SPRY3, PDE7B, LAPTM4B, PEDS1, AMOT, KCND2, CBFA2T3, CBL, GATAD2B, WASHC5, MAP2K1, PLXNA2, NFATC3, CCZ1B, IL16, RBM7, SLC2A4RG, HSPA14, KRTAP13-1, SYVN1, PCF11, FUT8, TSHZ3, SMC3, UBE2E1, DCAF7, GPR158, TMEM106A, SLC25A27, ARHGAP12, B3GAT3, PGM1, KDM7A, BBOX1, PACRG, NRIP3, WDR44, RFWD3, ZNFX1, CDK6, SKIL, RELCH, FRY, APBB2, SGSM2, AHCYL2, MSL2, AFF4, GRM5, LGR4, PCDH19, CNBP, SLC2A13, RNF126, VANGL1, MSTN, CRISP3, COL12A1, CXCL2, C5orf15, JAM2, PTPN2, SMARCA4, MLEC, PDLIM2, TOX, MPP2, CLTA, TDG, ZNF423, KIR3DS1, UCN2, RPS6KA4, CAMTA1, PHF3, PIGB, RAI2, ZFP64, ZCCHC24, TMEM200B, SMC2, STAU1, NR4A3, AGTR2, IL17RE, LIMD2, TTC19, TGFBR3, BMI1, HNRNPU, CNOT6, SERF2, LSM14A, DMRTC1B, DPYSL3, ZER1, C6orf62, TRIM2, TIPARP, BAZ2A, PAM, BLTP3B, ELP1, MYCN, VGLL3, ACSL1, ASIC2, NF1, ATP23, LRRC55, SOSTDC1, SYNJ1, GREM2, PRKCB, STRN3, CACNB1, SMG7, CYTH3, AP3B1, ALDOA, CDC25A, ASPRV1, E2F3, TSPAN8, SRPRA, CAPN12, MMD, DNAJA2, TP53TG3C, SLCO3A1, GRIA2, RSRC2, METAP2, FGB, MYRIP, MBNL1, MGA
